Paper: PMC13551055
Source: Rummagene, which extracts columns of genes from supplementary tables. Genes are given as human symbols even where the study used another organism, and not in the table's order.

Column: AGE-57-0-s010.xlsx-Supplementary_table_1-Unnamed_2
Genes (345): IL18RAP, NUPR2, C2orf15, ADAMTS5, EPB42, GJA9, NICOL1, NFE2L3, SLAIN1, EML5, DPYSL3, KRT10, SH2D4A, FBXO15, PLXDC1, MORC1, AFP, BEND6, USP27X, NME4, HOXA3, STKLD1, NMB, TESPA1, FANCA, CCDC158, DRC10, BLM, PDZRN3, HRH1, KICS2, RGMA, AARD, E2F2, SPINK5, HOXA4, GPR55, SLC25A2, SLC16A4, ASCL1, MACROH2A2, RANBP3L, H2BC3, PRR19, UCK2, RFX3, UBE2T, SLC13A4, NDST3, ZWINT, UNC5C, UBAP1L, GNG14, PDZD4, PRLR, GIPC2, HOXB5, FAM110B, ZNF423, GPR19, CORO2A, SAMD10, TMOD1, KIF26A, MPP4, NRGN, WDR31, PCP4, LZTS1, FREM1, SCP2D1, ZBTB3, CCDC8, DTL, TLR10, NRCAM, EGR3, PCDHGB4, IP6K3, RBP7, TBX1, BPIFC, KLF5, TUBE1, SPEF1, CALML5, CLSTN2, LOXL4, TNFSF15, CDKL2, ZC3HAV1L, OSBPL6, ZCWPW1, ANKRD1, GFPT2, ADIRF, ADCYAP1R1, TPO, ARHGEF28, JAZF1, SYT11, KCNIP1, KLHL6, SYCP1, CNGA4, CDCA7, GALNT16, KCNK3, PPARGC1B, SH2D7, HIGD1B, CDK5R1, GPER1, ATP8B4, PPP1R36, TREML2, POLE2, GSTO2, PHKG1, CENPA, FAM222A, TBX20, HOXA2, FIGNL1, ZNF619, DUSP15, MFAP5, CACHD1, TTYH1, TSKS, PPP2R3B, NEGR1, F2RL2, SERP2, IRAG1, POMC, ZDHHC23, SYCE2, SUSD4, TBX6, TET1, TAL2, DUOXA2, CELA2A, CAMK1G, MTCL1, TLR7, GJB3, ARMH1, TNFRSF13B, TIFAB, BSPRY, CHAF1B, ARL9, AMBN, ADCK1, PELI2, ADAM22, SLC25A35, UPK1B, CSGALNACT1, CYP26A1, ZBTB46, TUBB1, NHSL2, GAL3ST4, SERPINI1, IL13, PDE6C, TRUB1, MREG, GTSF1, SCGB1A1, ENO2, ATP8B3, CFAP69, TMEM61, SEMA6C, PIK3R6, CBX2, EBF1, PPBP, TNNI3, BAIAP2L2, RHPN1, TNNT1, ZNF660, HJURP, SLC35E4, PRR22, GIMAP2, SPACA9, COX8C, LPO, CLCA2, PLP1, MTMR11, GALR3, IL5, PPP1R1B, AP1M2, CPVL, PGBD2, SPRY3, EPHA7, GCSAM, IL21R, ANKRD33B, RUNX2, CA5B, TBC1D30, SELENOW, CFAP99, SERPINB6, ICOS, PARPBP, HSH2D, CXCR3, AKAP3, C16orf46, HTRA4, MMP8, LRRC23, CASQ2, UCHL1, ACER2, TMEM178A, LUM, ITGA3, NAIF1, WNT11, FUT2, CACNB3, CBLC, KCNJ15, FAM162B, ZFP37, BUB1B, TMEM139, NCS1, MAB21L2, AUNIP, NYAP1, CEP55, PPP1R13L, CENPE, CTNNA3, ELF5, FGF1, SGIP1, SHISA3, FBXO36, ATP6V1G3, SPACA1, EPS8L1, GATA3, SETBP1, MYL4, POLE, SLC4A11, CDC6, RNASE13, CELSR1, NTN5, PPP2R2C, TECTB, HTR1D, B3GALT1, HPGDS, EDDM3B, GPR37, ZNF185, ZMYND12, AGPAT4, SLC43A1, TWIST1, SLAMF1, CDCA8, XRRA1, LYPD6B, GPR27, C1QL3, DDIAS, FRAT1, FAAP24, ZNF704, C11orf42, STX1B, FHAD1, SYT3, MPPED2, NEK11, DRC3, SRPX2, STMN3, ZSCAN4, DKK1, SPMAP2L, SERPINB10, RASEF, LDHC, PRSS54, NALF2, STUM, DIPK2B, CLDN23, TMEM174, TNNI2, BCL11A, MIS18A, USP13, SATB2, SHISA8, DNAJA4, GAPT, SYT5, SLX4, OMD, OLFML2B, VASH2, GEN1, PDZD2, DIRAS3, CCNB1, PRDM11, CYP26B1, SLCO4C1, AK7, MPIG6B, FUT7, ARHGEF39, ZNF397, ZFP92, GCK, LMLN, LAMP3, RIPPLY1, TMC4, CCDC89, NT5M, CCDC157, ADGRB1, RAP1GAP2, STAC, GABRQ

Column: AGE-57-0-s007.xlsx-Supplementary_table_4-Unnamed_3
Genes (440): CCDC25, VRK1, OSCAR, CHTF18, TAGAP, PHF14, SLCO3A1, BIRC5, TCERG1, IMPDH1, VEZT, CST7, CDA, PDLIM3, STX6, MRE11, FBXO6, TMEM223, LGALS3, CD93, MVB12B, PEMT, DHRS9, TMEM259, RAB8A, TPD52L1, ESD, AZI2, PSTPIP1, ZER1, GALNS, MKRN2, TNFSF13B, RGL2, VPS41, KSR1, LEPROTL1, TRAF3IP3, PRDM2, LFNG, TSLIG2, CD80, DHX16, PCM1, GNB4, PSTPIP2, NFYC, SLC38A5, EFHC1, SAR1B, TTC9C, TESK1, SCIN, MCTP1, EMC1, C9orf72, LEO1, LRRC8C, CYP20A1, SH2D6, C17orf75, NCF4, TK1, GPX8, CCDC81, MAFB, YWHAQ, EGR1, PIP5K1B, RALGPS2, HMMR, EFNA1, NKAPD1, TMEM120A, TXNL1, DERA, RABGAP1, PRICKLE1, SARM1, ZSCAN31, SCRN2, ARPC4, ANKRA2, GLMN, TRMT6, FZD3, DGKA, GPSM1, FAR1, KAT2A, ZBTB1, WDR6, TCF19, TXNDC12, DHX40, GSTCD, RNF122, KIF20B, PRR5L, GPATCH1, RCAN1, CENPI, NUDT22, NEB, CCDC18, TMEM63A, SMYD2, WLS, CPM, RGP1, ADORA3, NFATC4, RTCA, DDX39B, KAT7, PYGB, LRRC57, CECR2, ZC3H7A, RIMBP2, SPNS3, HLA-DOB, TBK1, TCFL5, FCRL3, ZNF683, MYRIP, ZNF213, AP3S1, DAGLB, ZNF263, ATP13A2, TRAF7, ORAI1, CASS4, ANXA1, PEX10, NAPEPLD, FGF11, LMO4, DNASE1L3, PGD, ARRDC1, ZNF143, ZNF41, EXOC1, CNN1, HHIPL1, BCL2A1, DACT3, ARPC2, CCDC9B, TMEM185B, B9D2, FAM227B, IRAK4, TM7SF3, TSPAN13, TBC1D10C, GALNT6, THY1, TMEM107, EWSR1, THUMPD2, VPS50, URGCP, VPS35, LAYN, NOM1, SPC24, POC5, CD163, CORO1C, TMEM164, ANKRD52, HTATSF1, CDC7, ARL11, MARVELD1, FAM161A, RAPGEF1, SMOX, TSPAN2, TOP3B, ZNF623, GSDMD, MNDA, TAF1D, FBXO8, ZNF3, PTGIR, ZNF618, SLC9A8, ALG13, MMP24, ST8SIA1, FBXW8, DOP1B, E2F1, POLR3F, NEDD8-MDP1, CKAP2L, TMED3, RPS6KA4, ARMCX1, GOLGA7, C22orf39, CIP2A, INTS14, DPM3, MICALL1, MYC, RBBP5, TONSL, GLIPR2, EZH2, LDAF1, NDRG4, MIMS2, TPGS1, SLC25A38, ZNF865, SRSF2, POLG, SLC25A6, PHF13, TAF15, PPM1F, ZNF133, HNRNPDL, KIFC1, ACVRL1, RECQL5, FGFRL1, SAC3D1, KMT5C, ARMC9, SNX15, TMCC1, ECM1, USP42, GCNT1, KCNQ4, SLC66A1, MGAT4B, KISS1, CIDEA, RPGRIP1L, MKLN1, POLE3, SLC30A4, CCK, SRI, MAPK3, SUPT5H, TBC1D31, SUGP1, TGIF1, GMNN, MAP3K6, AMER1, GTF3C6, COX19, FCMR, WDR59, SCG5, EMB, RNPC3, CTDSPL, JAM2, PKN3, PTPN22, C1orf216, PPP1R3G, FBXO25, CCND3, DEAF1, RMP64, TBCC, JDP2, ASH2L, USP20, CARMIL2, RBM22, GGNBP2, CDCA4, SPG11, SLC60A1, SLAMF8, NAE1, VPS11, PRMT6, SIAH2, CAGE1, CCNJ, CENPK, UTP20, ZCCHC7, BRD8, IP6K2, AKNA, RHOBTB1, TYRO3, DCTD, RMI1, RTL5, THOC3, ASB1, INTS12, NUP93, ZHX2, KLHL20, SELP, INCENP, C19orf38, PSMB8, NELL2, OLFM1, MAPK13, PHYKPL, C17orf58, SLC2A6, NCAPG2, VTA1, MIP, NEDD4, GDPD2, MMP7, RHOA, CEP85L, SH2B2, TUBA1B, EIF3H, GLIPR1, THSD7A, TRIL, SAMD11, IL4I1, STK38, CD244, ZNF219, CHRAC1, MMD, TNFSF14, CSNK1G1, ZNF622, IQCB1, SIRAL2, TUBGCP5, TDP1, TLCD3A, SSBP2, ARHGAP22, CD247, CD1D, TIPIN, RBBP4, UCN3, VPS37A, PLK1, GPR18, YAF2, LHFPL6, NEURL1, NAA35, ZNF674, HYAL1, ROR1, WTIP, NUP155, PRPF39, CHD1L, ELMOD2, RUBCNL, PJA1, NARS2, DGUOK, CCN2, NRBP2, ZFP90, MED6, CLSPN, ABO, SLC16A3, TRPT1, KMT5B, PHKA1, TMEM132A, CHST12, BNIP3L, HMOX1, GPSM3, ADAM8, USP7, LRRTM4, APBB1, SS18L1, MAFF, CDIN1, FAM110A, PCDHGB7, PLA2G4B, DDX50, CD6, VPREB1, GMFG, TTF2, PIBF1, FRS3, MTSS1, MFAP3, DEGS1, SPI1, TAF1B, SSBP4, SLC39A4, ADCY4, CXCR6, HEMGN, CA9, SLC17A5, GRB2, TMEM168, HYLS1, POU2AF1, SLC38A10, SNX20, RMC1, KCNJ8, ZNF565, OBI1, PHF11, LRMDA, FBXO39, PPIG, GPR107, NUP205, NCALD, KIF22, NUDCD2
